Gene lists read by software from the paper's tables and supplementary files (Rummagene). Names were converted to human gene symbols, whatever the organism studied; row order is not kept.

Genes (10): CDH13, CNTN4, CNTN5, CSMD1, DLGAP2, MACROD2, MAGI2, PTPRD, RBFOX1, WWOX
Column: fninf-16-856295.nxml--Gene
Caption: < 0.001 associated with AD. These top 10 conditionally significant genes are shown in **Table 3**  Top 10 conditionally significant genes were obtained. Chr represents Chromosome; Gene represents the gene name; CorrectedP represents P-value generated by Bonferroni correctionCSMD1RBFOX1CDH13PTPRDDLGAP2CNTN5MAGI2MACROD2WWOXCNTN4

Paper: PMC8995748
